Paper: PMC4516286
Source: Rummagene, which extracts columns of genes from supplementary tables. Genes are given as human symbols even where the study used another organism, and not in the table's order.

Column: pone.0134168.s004.xls-NEWSUPPLEMENTART_T2_txt-Unnamed_1
Caption: to significant differences in quantitative expression after adjustment for multiple comparisons (Fig 2B and **S2 Table**)  Peptides identified according to the conditions and classification.This table contains the list of proteins corresponding to Fig 2B.(XLS)  Click here for additional data file
Genes (192): NCOR2 AKAP14 IQGAP3 ANO9 RPTN MLH3 FCRL6 PARP14 RBBP5 RRP12 EXOC3L1 AKAP17A GNAS TMEM72 EMILIN2 PCGF1 HSD17B6 TBC1D22B PPP2R5C SPTA1 RRP1B ABCB10 RFC1 ANKIB1 HLA-DOA OGG1 SAMD9 ETS1 CFAP47 GSC2 RYR3 RYR2 ZNF608 TMEM156 BNC2 XYLT1 DDX17 TENT5C COG1 AK7 DMXL1 FANK1 LMO7 EZR SIRT5 ELFN1 FGD1 ANKS1B PRAMEF22 HIBCH CUL2 MFAP1 TAAR6 ADAM33 SF3A1 HMGN1 BRCA2 CCDC192 UCHL5 MNS1 FADS2 RASIP1 ANXA6 GAD2 SETX ASPM BPTF MAPK11 GOSR2 FNIP2 ACSL3 LRRN1 AHNAK RIMS2 CLK1 ASPG FBXW4 TLN2 RBM33 RAPGEF2 ATL2 UBR3 TSSK6 TIPIN CFAP99 IFNB1 SSU72 TAS2R20 UEVLD NUCLEOLIN ARL2 GRAMD1B MAGI1 JPH4 AP3B2 MAML2 WIPF1 ITPRID2 PTS NUP85 COG3 EIF5A CBS TMEM191C SEMA3D PTPN9 CACNA2D3 GGNBP2 PSME4 FRS3 MEST ZSCAN31 FBXO25 AVIL GPHN IFNL4 MET UTY STARD13 SYN1 DNAH6 LOC102724594 MMGT1 VILL PRPSAP1 ZNF208 SRCIN1 RANBP1 LRRK1 WWTR1 CARF NOP14 ZNF341 SEC61A2 FBRS KDM4A RAB3GAP2 H1-6 PI4KB MUC16 CIDEA CNTRL C10orf67 ENPP7 TBC1D10C SUMF2 ARHGAP21 CLASRP STKLD1 MYO9A SPATA16 CXorf58 ZSWIM3 AMER2 RPL7 EXTL3 CCDC88A APCDD1L TRIM26 MCM2 QRICH2 CCDC120 TET3 CHD6 PLEC GIMAP1-GIMAP5 ALOX12B MKLN1 LYPD3 CDH13 ZNF2 WFDC6 MYO5B HDGFL1 CEACAM18 KIDINS220 CEP170B BMP5 RTF1 PREX1 BEND5 IL25 RFC2 MAN2C1 LRRC8B NLRP9 TTN VTA1 MYO1D TAF3 CAP1 ZNF26
